Gene lists read by software from the paper's tables and supplementary files (Rummagene). Names were converted to human gene symbols, whatever the organism studied; row order is not kept.

Genes (861): ATP8A2 CDS1 SYNCRIP FEM1C PIGG CTNNBIP1 PUS3 NEK6 PHOSPHO2 CASQ1 ARMCX3 CDK2AP2 GYG1 FAM131A DHRS3 UPB1 CSF1R AUP1 NDUFA5 LIMK2 LARP1 AFG2B EGLN2 UBASH3B SLC37A1 HTATSF1 ZNF41 SAP30L FARP1 PTOV1 PEX5 HMGB2 H2BC14 SESN3 C6orf120 WASF2 CKM IDI1 DCTN3 EOLA1 GIGYF2 GNB1 SLC4A4 ZNF468 MAP2K6 ITGA6 GPNMB BRD10 TM9SF3 LRRN1 TPSAB1 TMEM41A ORAI1 RBM42 HMBOX1 GPSM2 PACSIN2 POM121 APOC1 GPR68 CCDC71 AQP9 SRPRA SEC13 NUP88 SLC10A3 NUBPL VTI1B SRRM2 USP35 RILPL2 USP37 RNF169 GABRG3 ZNF263 BTBD3 MAPK8IP1 AP2A2 FXR1 RPS24 ARAP1 EXOSC1 ABTB3 EEF1D PIGR MSL3 UTP15 IL15RA UBE2E3 TCF12 FHL2 CACNA2D4 SNIP1 TTC21A CDCA7 KBTBD2 FAM120B MTR RERE XIAP FLAD1 MYH7B ARHGEF2 MAP3K20 CACNB3 RAB11FIP3 ARHGEF18 EIF2S1 HAUS6 CPM DYRK1A AKAP12 TMEM216 MCRIP2 COLQ ALG3 VHL TDG TGFB1 HERPUD2 TMEM168 KDM5B DRC4 WDR83 H4C5 LEF1 UXT RNF168 MRPL38 RARS1 NFIC PHLDA3 PTPN22 TCN2 ZFPL1 WNK1 GOLGA3 PNISR ST3GAL1 WDR82 ADAD2 ZNF397 DCUN1D1 CCDC122 GRAMD4 PIGH CCT6A TMEM41B RPS19BP1 COG2 PPP1R21 DGUOK STK40 MPZL3 MRPL50 LAGE3 RNF166 PRPF8 NRBP1 ETF1 ITPK1 B3GAT3 TULP3 STK11IP VGF SNRPB2 GLB1L DHRS11 TMEM64 THOC1 RPS10 CROT FAM110A GOLGA2 POM121C MRPS10 PEPD JMJD8 KIFC3 POLR1C RNF145 KLHL13 C2orf69 USP8 EFTUD2 FLT1 SPIRE1 CDC25B ETFDH GPCPD1 TXNL4A INPPL1 PET100 FXN LY6G5B OXA1L DYNLT1 PEX5L SEC16A TMSB4X COXFA4 H4C6 MALSU1 MAN1A2 MSL2 RBM15B LGMN ARHGEF1 PDIA6 NFAM1 WNT1 SLC4A10 EXOSC9 HMOX2 PLPPR1 RALYL UQCR11 HNRNPLL SLC25A40 NAPRT RNASEH1 PPIB BCS1L ACOX3 ACSL1 ZBED3 CARS2 HNRNPF HS1BP3 PDP1 SNRNP48 NUP153 SLC16A13 POGLUT1 GNPDA1 KCNMA1 AHNAK2 PANK4 AP1B1 NPM2 TRMO UNC119B DNAAF9 SNX14 STX18 SLAIN2 SNX21 PDXP AKAP10 ARRDC3 PEX7 SMARCD2 PHKA2 SETX CASC3 TMEM128 NDUFA12 ARFGAP3 TIFAB PCDHGB7 TBX19 ZBTB7B PTAR1 HOXC5 ICAM4 ZFYVE21 RCOR3 CPSF7 NOVA2 VPS35L ZCCHC24 ARPC1A TMEM120A TIFA HSD17B11 MMP9 KIAA0586 TWSG1 SPINT1 PIK3IP1 AGO3 USF1 ADI1 FSTL4 ZNF740 ATP2A3 CNOT8 PORCN KLHDC1 LSM6 SMIM10 NOL10 WIPF1 NECAP1 CCAR2 ARK2N SFXN3 SLC20A2 TMPO CHPF2 ASXL2 EXTL3 DDHD1 HILPDA RNF170 URB1 SPRTN RWDD2B INTS2 NSMCE4A TUT1 NDUFB11 ZFX CTSO SLC9A1 ANKRD28 SPIN1 DENND2D CEP128 HLA-B TATDN2 RPS11 H1-5 ILK PSMG1 PRRG4 TMEM248 CENPH UBE4B TAX1BP1 LNPK RPLP2 RPGRIP1L MAP3K3 ZFR ZNF776 FGD3 RNF181 FAU OSTF1 SPECC1 E2F4 NRIP1 CALD1 ZNF382 SPAST NICOL1 ZNF706 MARCHF9 ZNF385A RMND1 ACTL8 VPS29 NDUFS5 B4GALNT2 ARHGAP17 PNPLA7 RALGAPA2 THOC2 NR1H2 SRPRB SHARPIN ZBP1 ECD ZNF454 ZMYND8 CYB5R1 DUSP6 HSP90AA1 ATL3 CTDSP2 KSR2 SDCBP SLC24A3 GSK3A CNKSR2 MCM3AP TMEM98 XKR7 RIC8A TM9SF4 SLC33A1 VLDLR PREB PALD1 RIN2 CHTF8 ANKZF1 BTN2A1 HDIP1 RCC1 GARRE1 ZC3H13 CDPF1 SHISA5 RAB33B HEATR6 HINT3 TBC1D12 SLC47A1 STIM1 PLRG1 ATP8A1 SMARCC2 FZR1 TACO1 ZNF672 FAM53B WDR36 MTCL2 UCK2 DARS1 SSNA1 POLR2D OXSR1 KDM4A NIPAL2 POLDIP3 ERAP1 VANGL1 CLTB GHR LRRK2 NFE2L3 RBM5 SFT2D2 CREG1 APOE BKGD SLC43A3 PDRG1 PCDHB15 SWAP70 IL32 SLC26A6 ZNF74 MITD1 CARD8 FEM1B EIF3H CNST AIFM2 CTBP1 GMPS HSPA14 MLST8 GFM1 TBC1D17 NPC2 TAOK3 TIGD1 MTCH2 FOXO1 COL1A2 MYH2 ECSIT PLCE1 SRPK2 GAS6 UBE2C PSEN2 MICAL2 LRRC8A SIGIRR TXLNA NLGN3 GPR75-ASB3 SMIM15 PTGIR EVA1C ARFGEF2 FST CLPTM1L CCDC174 SLC25A39 LILRB3 RAD21L1 TRIM47 SERPINB2 C3orf80 IL2RA MIS18A ATP8B4 CAMK1D TBC1D2 NCAM2 ANXA5 TSLIG3B URI1 RTN1 KCTD17 ZSCAN22 PCTP AMMECR1 RCBTB1 MBD6 TRIP12 RPL8 SNRPB PLD1 TDRD1 CD300E PRPF31 REPS2 CYB5D2 HEATR5A MAPK8 SGPP2 ZCCHC2 DACH1 UROS ILRUN RPUSD3 DDX20 ALDOC UQCRH LRCH3 SLC4A8 LPL WDR70 CEP164 OSBPL8 MICU1 CTSB HTR2B KIF22 ZNF69 LAMC2 MRPS28 OTUD6B TMEM127 TNFSF14 UBE2D3 CUL2 CMIP ZNF619 MYO1D GIMAP5 EPOR RTL6 PNPLA8 EIF4G2 ANKRA2 DNM1 CAV1 SCG5 TMT1A PSMD12 ZNF689 HYCC1 TRIM4 BMPER ZNF32 RAB3GAP2 TXNDC5 IDH3G ZNF160 AARS1 PHLDB1 H4C8 STK4 NDST1 SGCB MAZ RCBTB2 SHISA9 OPA3 EP400 DIS3L NDUFAF3 CHPF PRORP KDM5C FUCA1 ZNF100 GOLGA7 TFB2M IL15 YJU2 CHST7 ARMH4 KIFAP3 NCOR2 AEBP2 RNF8 PDPN ZNF646 TRIM41 C1QC ZNF335 KIAA0040 SLC35A4 WWP2 TMEM60 WRN GALNT16 KLF9 BCL7B IMPDH1 ZNF189 HLA-C OFD1 ANP32A POLR2B SLAMF8 EXOSC4 HS3ST1 TNFAIP1 DNAJC9 CZIB OLFM1 RAB37 TMEM185B APEX2 MAP3K1 RBM19 VPS26A CNOT7 MBD1 NCKIPSD NUBP1 FAABTP TCF7L2 LUC7L2 RALGPS2 PPM1K ARV1 CDK5RAP2 ARRDC2 DNLZ RBM23 SLC16A1 NECAB1 STRN DIP2A RAD21 ATAD2B ELMO1 IL6ST TRAPPC3 SMPD2 DIS3 TCF4 DHRS7 DGCR6L MNAT1 PSAP SEMA3A INCENP ARL16 DPAGT1 ARRDC4 RUFY1 GATAD2B MARCHF3 ADORA3 PLEKHJ1 FUNDC1 ZHX3 COPA CEP120 SDF4 REST LUC7L3 CNTRL PRDM4 PKD2 PAH SEPTIN6 WSCD2 TM7SF3 SNRPD3 PPP1R37 CIAO1 SURF4 SLC24A1 MON1B TPT1 PLBD1 MT-ATP8 BMF DYNC2H1 RPL9 SLC38A12 SH3PXD2B ULBP2 NR4A1 PUSL1 ARHGAP5 POP5 UBTD2 DCK KDM1A C20orf96 GCH1 ZNF45 NOP10 HOATZ STN1 GPR180 RHOA UQCRC1 RAB30 TLR1 SART3 NDUFA7 SNTB1 RPL24 KATNAL1 TPRA1 DNAJA3 UBR1 POLI MTSS1 CBX5 ING3 CUL4B PHAX TRAF3 ABCA7 TMEM51 QSER1 DOK3 PPARA SEPTIN5 DIAPH1 ARRB1 MCRS1 MECP2 LIX1L PDZD11 CDKN2AIP IFT122 ABCG1 NRF1 TRAK1 XPO4 SELENOS SMG8 ACYP1 ACSF3 MBIP GBP4 NRG4 GRB14 NEURL1 GNB4 AAAS CRISPLD1 PAQR8 SUN2 PACSIN1 PLAAT4 CYP2S1 OTUD4 THG1L FHIP1B SATB1 BLOC1S4 ZMPSTE24 NKAIN2 GCSAML TEX264 UBC KRTCAP3 SPTY2D1 ACBD5 NFKBIB ATP5F1B ZMYM2 SLC1A2 CTSD EPS8 PAIP1 ALG11 EEF1E1 CCDC25 MYO10 ARL10 HSPB8 JUP SLC10A7 MYPOP ATF2 PIN1 AGPAT4 KLC1 MMUT CST3 TRIB3 IMPDH2 MYRIP KNSTRN PLEKHA7 ZNF407 TAF8 BCO2 KLF16 OXSM SELENOK MIF4GD FBXW7 CLASP1 IMP4 HAGH SMC5 MORN5 ERLEC1 LILRB2 ZFP82 ASCC2 AKAP11 ARMC10 DHPS SNAPC5 FOLR3 APOO MCFD2 RCC1L LMBR1L PNPLA3 PRXL2B EPSTI1 ENTR1 ATG13 BSPRY NDUFAF7 CTSK PANK3 RABEP2 IL21R SLC39A9 SRP19 SNX13 NINJ1 EFNA2 SDCBP2 PLEC PSMB4 ABHD10 PIK3R4 TFPT TEX2 RTN2 ITGB1 SAP130 FAM50B SOWAHB ZSWIM7 CHMP1B RPP40 TBC1D8 RNF135 DNM1L ARL6IP4 GGA3 H2AJ ARAP2 WDR46 METAP1 MOB1A
Column: JVI.01720-19-sd002.xlsx-Unsnatched-gene
Caption: Supplemental file 7

Genes (865): CPSF2 SCYL1 ZNF180 PTGER4 BIRC2 DUS1L PMS2 CLTC PPP1CB PPP2R5C MAPRE1 ABCD1 PPP1R8 BMPR1A DHRS4 AIP GTF3C5 VCL PATL1 TNFRSF9 TNFAIP6 CSTA TUBG1 PNMT ZNF169 MACIR EGR1 MAP4K4 WBP1L QTRT2 P4HA2 SPCS2 FMNL2 ZNF655 RPTOR ARHGAP23 MAX P2RY6 DLAT PLK3 DDAH2 VPS37A RTF1 CPSF6 BORCS7 DPF2 DCTN4 ABCE1 JADE3 AMD1 SSH2 PDSS1 SLC35A1 CYBC1 TASOR2 CBR4 PSMB7 SNRNP25 RPS6KB2 AOPEP HELZ PBX1 NOS1AP CDC42EP1 OSBPL2 CEP43 CHPT1 NCOA7 HLA-E IER5 DDX41 OSGIN1 PRUNE2 KCNN2 CPEB2 PFKFB3 DDX60L ASPSCR1 ADRB2 PHRF1 MPRIP RNF11 NEFM UNC50 CYB5R3 ACAT2 ZFP36 STAP1 H3C2 SLC25A33 RHOT2 CYP20A1 ZBTB25 CHD1L PLEKHA1 SPATS2L COX14 ABHD14B RARG PIH1D1 NHERF1 RAB1B ACY1 ATF4 MED14 PHF20 MCOLN1 ACADVL SSBP1 ICAM1 FAM162A ZNF79 SLC31A2 DYRK2 PTTG1IP OSGEP SPAG1 SP140L STX11 FCAR MTHFD1L CKS2 PLCL1 SMCHD1 FOS PDLIM5 FCHO1 CBLN1 DPP4 ZNF687 ANKRD13A ANKRD33B ZFAND6 RNF10 EPAS1 LMNA IRAK2 SAP18 CASZ1 DMXL2 DOT1L MLXIPL MRPS6 VIPR1 NT5M TOP1MT LONP1 NAA38 ZBTB38 ATF7IP SALL2 NDUFS2 BGN RHOU SEPTIN8 GNAQ GADD45A B4GALT5 SNX4 CYC1 ITPR1 BCL2L13 ATF7IP2 DLGAP4 CBX4 RPAP3 MYLIP C14orf119 BST2 ATP1B2 JMJD6 PDGFA NDUFB10 SEMA4A DHRS4L2 SSH1 NIPBL HBP1 ZNF264 LACTB RCL1 GPHRB ESR1 UBE2K MADD PSMD13 VWA5A CSTPP1 CORO1B KLF2 SLC25A10 DCPH1 MVK STX12 PDE7A TNFAIP3 CD40 PPM1B LSM3 KDM2A EPC1 ABHD14A-ACY1 BCL2L11 INKA2 ABI1 DERA DYNLT3 BATF HLA-G RBBP6 BCL2L1 CMTR2 USP18 TTLL3 MT1X KLHL36 SLC2A13 TMA16 NSG2 TZMP1 H4C15 NUP85 PTGR2 SNX29 PDCD4 SLC31A1 RASSF10 PRKCA CD38 TRPM8 CLCN6 ZNF714 NUCB2 SPTAN1 RAP1B EVI2A DNAJB6 SLC25A27 NEO1 UTP23 E4F1 SPCS1 SEC11C PLAUR EMID1 CYB5R4 C11orf71 SLC35F3 TLR7 DMRTB1 IL10RA USB1 SMAD2 CD48 S100PBP LPCAT1 KALRN TXNDC17 SENP2 ITGB8 LILRB5 TOP1 TRAF1 KCTD5 EPG5 CABYR PCF11 ARL6IP6 KCTD10 MXD1 SMAD3 SESTD1 MRPS9 CIRBP SRPX GDAP2 DEPDC5 LSG1 IRF8 GNPAT ZNRD2 CHRAC1 CAPS GSPT1 KGD4 MDM4 NAA30 CDH23 PRPSAP2 TIMMDC1 EMC1 ARFGAP1 BCL2L12 MTFR1 ANK2 NADK2 METRNL CCDC15 GCDH ATP1B3 RNF139 ZSCAN26 ZSWIM6 CBR3 SAR1B EREG ZNF136 ALDH1A2 ZC3H7A CRISPLD2 REXO2 AKT3 ZNF460 FCRL6 TACC1 TUFT1 TRAFD1 SMTN ZNF384 SLC15A3 RALBP1 ARMCX1 EPHB2 MCTP2 GLMN RNF32 MAGI3 SPHK1 WASHC3 KMT2E SZRD1 ATF5 TP53INP2 ZDHHC3 ARL4D KCTD7 HSPA2 DUSP5 CPNE2 RASL11A FGFR1OP2 ANGPTL4 LBH PANK2 IFI44L MPLKIP IDO1 MITF AGBL5 ADAR DRAM1 TANK C11orf96 ZNF316 FMNL1 SCAPER DBI CAPNS1 COQ7 SEPTIN3 PPFIA3 LAMA2 DAGLB PRMT2IP UPF1 KYNU ZKSCAN5 STX17 PRKAA1 MCF2L EIF4ENIF1 PRKCH CHMP2B POLR2A ABAT GLCCI1 BRCA2 ELP5 JOSD2 HRH2 UBE2D1 SRSF3 PAPSS2 TMBIM4 RNF26 MBD2 ZNF267 TJAP1 SUMF1 C3orf38 MEX3A PURA TLE4 MAPK9 CTR9 NRARP LSR SLC1A3 GBP1 TNFAIP2 HLA-F RGS1 ORAI2 BZW2 ITM2C SLC12A2 FPR1 UBIAD1 CCNYL1 FZD5 TMEM106B RAF1 DRG2 IARS2 BRD1 STK17A H2AC13 AAMDC RSAD1 WTAP PCK2 PROX1 UNC93B1 FKBP4 TTC38 STAT6 MTFR1L ELP4 PTP4A2 GALNT5 PRKRIP1 HNRNPM ADARB1 SEPSECS PHACTR4 SMARCB1 RNF19B C12orf57 PABPN1 SOX11 DIABLO LASP1 CYBRD1 SERPINB1 SFT2D1 SIPA1L3 NASP FAM43A CASP10 TRUB1 OAS1 DNAL1 LFNG GPR85 CHCHD7 CCDC159 SRF THAP9 MEPCE MTG1 DNAJC25-GNG10 FOSB ZC2HC1A PI4K2B MRPS17 TRIM25 RHOB ANTXR2 HSPA6 FAF2 THEMIS2 BRAP RAD9A TPGS1 ANKRD12 MTURN NOP56 GOSR2 H4C11 CDKN2C TMEM219 DNPH1 KIAA1143 ASMTL PUF60 COMMD4 RPP21 CASP8 PIGF GRAMD2B CAMK1G CPB1 PEX14 LCMT1 TRIB1 NABP2 GATD3 WSB1 ZNF682 SMCR8 ZCWPW2 H3C7 SNU13 GPC5 DYNC1H1 TMEM69 EMC7 MRPS7 MT1E AGRN BAZ2A CCDC82 RIPK3 SELENOW OLFML2A SIK2 PHF2 MRPL32 ITPKA SHOC2 H1-0 BUD31 PIK3CG BCL7A TMCO4 FLVCR2 ING5 LSM7 UQCC5 CEBPB ALDH1A3 H2AC18 CELSR2 RELA MAP3K5 USE1 DEPDC1 MAP1LC3A LSM14B HTRA2 UBAC2 MX1 SSB GFI1B DEF6 BST1 SRSF6 ZCCHC4 FOXR2 MPPE1 ESPN FMR1 PML RMC1 MTHFD2 TFAP2C CRYBG3 ZNF791 ACER2 TBX1 PAG1 SUCO NOM1 IL12RB2 RABGEF1 SDR39U1 ULK1 PROSER2 KLF3 MRPL12 TIMM50 TBL1X AP1AR CLEC16A ACSM3 DHX9 DIPK2A ADAMDEC1 SPTLC1 LMBRD1 TPSD1 THAP6 ID2 TACC2 TMX2 DDX60 ZNF257 OCLN RNF146 NBPF3 SPAG16 CDYL ATG10 DTL PPP1R15A AEN KLF7 ODF2 CHI3L2 DYNLL2 CFB TET2 ZCCHC18 MAGED1 IL1B SECISBP2 DHX29 CRLS1 TIPARP RIPOR1 TPST1 C8orf33 ADAMTSL2 RNASE4 RBCK1 TSC22D4 USP4 NKIRAS2 CHST13 PFDN1 SP140 PIGZ LYRM7 GNB3 SERPINH1 RADX DNAJB4 RNF114 COMMD3 SPSB1 GLS MEMO1 SETD3 BTG2 NHS SIDT2 H3C1 CCND2 SPIN4 NDUFS3 TTYH3 SOBP AMOTL1 ZC3H12A MPND ANTKMT CCNY SNRPN DPH3 ATL1 TGS1 COPS6 MAT2A COPE SCFD1 RABL6 PMAIP1 TUBB3 SGPL1 PSMC4 ARID5A RIPK1 GADD45B NRM ARIH1 D2HGDH RANBP1 SNRNP70 PLS1 CERS2 PTGER3 ADAM22 EMC10 JUN USP19 GPHRA KHDRBS3 FGFR1 EPHX1 FOSL2 SHLD1 TMEM126A SLC20A1 C21orf91 ADM DAPP1 ANKRD30B CCDC66 GIPR CDC16 NQO1 NUDT15 H2BC15 PNRC2 ARL5A RIC1 MERTK UFC1 OSBPL1A PMPCA ATP1B1 SCRN1 TRANK1 PRKACA PLEKHO2 APOL6 GGA1 F2RL3 PPIF NFE2L1 CYP7B1 TUBB4B MLLT11 ARL4C SPTBN1 REV1 PPT2 MAP3K8 C1orf56 KIAA1217 HSD11B1 GTF2H4 LAG3 TNFSF9 DNM2 CTPS1 MRPL40 SOCS6 MRPS18C SLF1 RBM10 HERPUD1 HAPSTR1 FAM32A MSANTD3 GALNT7 ETS2 MAGED2 AASS GTF2A1 KCNK3 CLIC4 FAM149B1 ZNF664 PSMD10 ZNF850 IFI35 IDH2 ARL4A NCF4 SLC10A4 ITGAV RBM25 PLA2G4C TUBA1B STT3A ZSCAN21 PITX1 PPBP NAA16 NDUFAF2 MIDN SLAMF7 MSL1 CLYBL PITPNC1 TMEM217 CAMSAP3 GCC2 CCDC32 TFAM MX2 FCHSD2 DTWD2 EMC3 IGFBP7 FHOD1 TBC1D22A LIN52 PCCB PCGF3 EXOC3 DLEC1 RYR3 CRTC2 ZCCHC7 CEP192 PLD2 SLC51A RGS20 CD83 BAIAP2 FAM91A1 UST CLPB PPP2R2A GATM ALPK1 KMT2A PNPLA2 USP5 UPP1 BABAM1 ETFRF1 MANBAL SDHB EIPR1 DHRS2 ZNF799 PRXL2C EMC6 TCF21 ATF3 GFOD1 SNURF RAB8B STAT1 RB1CC1 TUFM EMILIN2 APBB1IP GDF15 CXCL11 OAS2 LRTOMT ANKLE1 H2BC5 CCR1 PHPT1 PLA2G4A DNAJA1 TRIOBP NABP1 DECR1 SECTM1 FAM20C ZNF75A DIPK1A PAOX SOX4 JUNB DNAJC7 PPIH MRPL18 PIBF1 DNAJC15 CTNNBL1 ZNF117 IKZF1 CDKN1A DGCR6 H2AC19 RHBDF2 IFRD1 PTP4A1 FBXO34 NFKBIZ GNAO1 SSTR2 ALAS1 PTGS1 ICAM5 CTNNB1 KLHL5 H4C3
Column: JVI.01720-19-sd002.xlsx-Snatched-gene
Caption: Supplemental file 7

Genes (7): AIMP1 ATP6V0C LGALS1 TRPM8 C12orf57 SEC23B FCAR
Column: JVI.01720-19-sd002.xlsx-Meet_All_Thresholds-Gene
Caption: Supplemental file 7

Paper: PMC7199409
